Source: Rummagene, which extracts columns of genes from supplementary tables. Genes are given as human symbols even where the study used another organism, and not in the table's order.

Genes (12): ACTB, CGA, CYP11A1, ESRRB, GAPDH, GCM1, HSD17B1, KRT19, NANOG, PGF, POU5F1, SOX2
Column: cells-13-00628.nxml-Table_1-GENE

Paper: PMC11011911
